Paper: PMC8879390
Source: Rummagene, which extracts columns of genes from supplementary tables. Genes are given as human symbols even where the study used another organism, and not in the table's order.

Column: life-12-00288.nxml--Principal_Target_Genes
Caption: In **Table 4**  Main potential miRNAs acting as biomarkers of severe SARS-CoV-2 infectionMYCIL-6ICAMVEGFATGFbIL-4IL-8TGFB
Genes (5): IL4, IL6, TGFB1, VEGFA, MYC
